Paper: PMC9626984
Gene lists read by software from the paper's tables and supplementary files (Rummagene). Names were converted to human gene symbols, whatever the organism studied; row order is not kept.

Column: DataSheet2.xlsx-Supplementary_Table_3-Supplementary_Table_S3_Core_regulatory_targets
Caption: Click here for additional data file
Genes (146): ABCG2 ACADM ACHE ACP3 ADRA2B ADRB1 ADRB2 AHR AKT1 ALB ALOX5 AR BAX BCL2 BCL2L1 BIRC5 CASP3 CASP7 CASP8 CASP9 CAV1 CCL2 CCNA2 CCNB1 CCND1 CD14 CD40LG CD44 CDK1 CDK2 CDK4 CDKN1A CHEK1 CHEK2 CRP CTNNB1 CXCL10 CXCL8 CYCS CYP19A1 CYP1A1 CYP1B1 CYP2C9 CYP3A4 DPP4 DRD2 EGFR ELK1 ERBB2 ERBB3 ESR1 ESR2 F10 F2 F3 F7 FASLG FN1 FOS GJA1 GRIA2 GSTM1 HAS2 HIF1A HMOX1 HPSE HSD3B1 HSD3B2 HSP90AA1 HSPB1 HTR1D HTR2A ICAM1 IFNG IGF2 IGFBP3 IL10 IL1A IL1B IL2 IL4 IL6 INSR IRF1 JUN KCNH2 KDR MAOA MAOB MAP2 MAPK1 MAPK14 MAPK8 MDM2 MET MMP1 MMP2 MMP3 MMP8 MMP9 MPO MYC NCOA1 NCOA2 NFATC1 NOS2 NOS3 NR3C1 ODC1 OLR1 PARP1 PCNA PGR PIK3CG PIM1 PLAT PLAU PON1 PPARG PRKCA PTGER3 PTGS1 PTGS2 RAF1 RB1 RUNX2 RXRA SCN5A SELE SERPINE1 SIRT1 SLC6A2 SLC6A4 SLPI SOD1 SPP1 STAT1 TGFB1 THBD TNF TOP1 TOP2A TP53 TYR VCAM1 XIAP
